Source: Rummagene, which extracts columns of genes from supplementary tables. Genes are given as human symbols even where the study used another organism, and not in the table's order.

Genes (74): ADRA1A ADRA2C ADRB1 CHRM1 CHRM2 CHRM3 CHRM4 CHRM5 CHRNA10 CHRNA4 CHRNB2 CHRND DRD1 DRD2 DRD3 DRD5 GABARAPL1 GABARAPL2 GABBR1 GABBR2 GABRA1 GABRA2 GABRA3 GABRA4 GABRA5 GABRB1 GABRB2 GABRB3 GABRD GABRE GABRG1 GABRG2 GABRG3 GABRQ GRIA1 GRIA2 GRIA3 GRIA4 GRID1 GRID2 GRIK1 GRIK2 GRIK3 GRIK4 GRIK5 GRIN1 GRIN2A GRIN2B GRIN2C GRIN2D GRIN3A GRIP1 GRIP2 GRM1 GRM2 GRM3 GRM4 GRM5 GRM6 GRM7 GRM8 HRH1 HRH2 HRH3 HTR1D HTR1E HTR1F HTR2A HTR2C HTR3A HTR4 HTR5A HTR6 HTR7
Column: elife-67714-supp3.xlsx-Classical_receptors-Classical_receptors; elife-67714-supp3.xlsx-Classical_receptors-Unnamed_1
Caption: in ChIN pools and 13,558 and 13,682 transcripts in SPN pools (Figure 4A and **Supplementary file 3**)  Detailed receptor expression profile and full list of expressed genes in cholinergic interneurons (ChINs) and spiny projection neurons (SPNs) of the human putamen.Numeric values in counts per million reads

Genes (461): ACKR1 ACKR4 ACKR5 ACVR1 ACVR1B ACVR1C ACVR2A ACVR2B ACVRL1 ADCYAP1R1 ADGRA1 ADGRA3 ADGRB1 ADGRB2 ADGRB3 ADGRE2 ADGRG1 ADGRL1 ADGRL2 ADGRL3 ADGRV1 ADIPOR1 ADIPOR2 ADORA1 ADORA2A ADORA2B ADRM1 AHR AIP ALK AMFR ANTXR1 AR ARNT ARNT2 ATP6AP2 BMAL1 BMAL2 BMPR1A BMPR1B BMPR2 C6orf89 CCKAR CD163 CD163L1 CD22 CELSR1 CELSR2 CELSR3 CMKLR1 CNR1 CNRIP1 CNTFR CRHR1 CRHR2 CRLF1 CRLF3 CSF1R CXADR CYSLTR2 DCC DDR1 DNER EBAG9 EDNRB EGFR EPHA10 EPHA4 EPHA5 EPHA6 EPHA7 EPHB1 EPHB2 EPHB6 EPOR ERBB3 ERBB4 ERRFI1 ESR1 ESRRA ESRRG F2RL2 FAM120B FCGRT FGFR1 FGFR2 FGFR3 FGFRL1 FLT3 FPR2 GALR1 GET1 GFRA1 GFRA2 GFRA3 GLP1R GLRA1 GLRA2 GLRA3 GLRB GNRHR GOSR1 GOSR2 GPER1 GPR101 GPR12 GPR135 GPR143 GPR146 GPR149 GPR15 GPR150 GPR153 GPR156 GPR157 GPR158 GPR162 GPR17 GPR171 GPR173 GPR176 GPR179 GPR19 GPR22 GPR26 GPR27 GPR34 GPR35 GPR37 GPR37L1 GPR45 GPR6 GPR61 GPR63 GPR68 GPR75 GPR82 GPR83 GPR85 GPR88 GPRC5B GRB10 GRB14 GRB2 GRK4 GRK5 GRK6 HCRTR2 IFNAR1 IFNGR1 IFNGR2 IGF1R IGF2R IL10RB IL11RA IL13RA1 IL17RA IL17RB IL17RC IL17RE IL17REL IL1R1 IL1RAP IL1RAPL1 IL1RAPL2 IL21R IL6R IL6ST ILDR2 IMPG2 INSR INSRR ITPR1 ITPR2 ITPR3 ITPRIP KDELR1 KDELR2 KDELR3 KDR KIT KLRG1 KLRG2 LCORL LDLR LDLRAD3 LDLRAD4 LDLRAP1 LENG1 LENG8 LEPR LEPROTL1 LGR4 LGR5 LIFR LILRA6 LILRB3 LINGO1 LINGO3 LPAR1 LPAR2 LPAR6 LRIF1 LRP1 LRP10 LRP11 LRP12 LRP1B LRP2 LRP3 LRP4 LRP6 LRP8 LSR LTB4R LTK LYVE1 M6PR MC1R MC4R MET MINAR1 MRAP2 MRC2 MST1R NCOA1 NCOA2 NCOA3 NCOA4 NCOA5 NCOA6 NCOA7 NCOR1 NCOR2 NCR3LG1 NMBR NMUR2 NPR2 NPTXR NPY1R NPY5R NR1D1 NR1D2 NR1H2 NR1H3 NR1I3 NR2C1 NR2C2 NR2F6 NR3C1 NR3C2 NR4A1 NR4A3 NR6A1 NRBF2 NRBP1 NRBP2 NRIP1 NRIP2 NRIP3 NSMF NTRK1 NTRK2 NTRK3 NTSR2 OGFR OGFRL1 OPRD1 OPRK1 OPRM1 OR10A2 OR10D3 OR13J1 OR1L8 OR2AG1 OR2AK2 OR2AT4 OR2H2 OR2L13 OR2L3 OR2L5 OR2M3 OR2M4 OR2M5 OR6A2 OR7A5 OR8A1 OR8B2 OR8B8 OR8D1 OR8D2 OSMR OXTR P2RX1 P2RX4 P2RX5 P2RX6 P2RX7 P2RY1 P2RY11 P2RY12 P2RY14 PAQR3 PAQR4 PAQR5 PAQR6 PAQR7 PAQR8 PCARE PDGFRA PDGFRB PEAR1 PEX5 PEX7 PGRMC1 PGRMC2 PILRA PILRB PLA2R1 PLAAT4 PLAUR PLGRKT PNRC1 PNRC2 PPARA PPARD PPARGC1A PPARGC1B PRCD PRLHR PRLR PTGFRN PTH1R PTPRA PTPRB PTPRD PTPRE PTPRF PTPRG PTPRJ PTPRK PTPRM PTPRN PTPRN2 PTPRO PTPRR PTPRS PTPRT PTPRU PTPRZ1 PVR QRFPR RACK1 RAMP1 RARA RARB RARG RARRES2 REEP1 REEP2 REEP3 REEP5 RET RIPK1 RIPK2 ROR1 RORA RORB RRH RTN4R RTN4RL1 RTP5 RXRA RXRB RXRG RYR1 RYR2 RYR3 S1PR1 S1PR3 SCARA3 SCARB1 SCARF1 SCART1 SIGIRR SIGMAR1 SORCS1 SORCS2 SORCS3 SORL1 SRA1 SRPRA SRPRB SSTR2 SSTR3 TACR1 TACR2 TAS1R3 TAS2R13 TAS2R19 TAS2R3 TAS2R30 TAS2R31 TAS2R4 TAS2R46 TEK TFR2 TFRC TGFBR1 TGFBR2 THRA THRB TIGIT TIRAP TLR4 TMEM219 TMEM97 TNFRSF10B TNFRSF14 TNFRSF19 TNFRSF1B TNFRSF21 TNFRSF25 TNFRSF4 TNFRSF8 TOMM20 TOMM22 TOMM34 TOMM40 TOMM40L TOMM5 TOMM7 TOMM70 TRIP11 TRIP6 TRPC1 TRPC3 TRPC4 TRPC5 TRPC7 TRPM1 TRPM2 TRPM3 TRPM4 TRPM6 TRPM7 TRPV1 TRPV2 TRPV3 TRPV6 TSHR TYRO3 UNC5A UNC5B UNC5C UNC5D VIPR1 VLDLR VN1R1 XPR1 ZNF274
Column: elife-67714-supp3.xlsx-Other_receptors-Other_receptors; elife-67714-supp3.xlsx-Other_receptors-Unnamed_1

Paper: PMC8245125
